Paper: PMC6110816
Source: Rummagene, which extracts columns of genes from supplementary tables. Genes are given as human symbols even where the study used another organism, and not in the table's order.

Column: fnagi-10-00245.nxml--Unnamed_0
Caption: statistical analysis of group difference assays for the cytokine, chemokine, and trophic factors. Table **3**  Cohen's d for serum and CSF cytokines, chemokines, and trophic factors in comparisons between subjects with and without cognitive impairmentFactorVEGFTNFALPHARANTESPDGFBBMIP1BMIP1AMCP1IP10IL9IL8IL7IL6IL5IL4IL2IL1RAIL1BIL17AIL15IL13IL12P70IL10IFNGGMCSFGCSFEOTAXBFGF
Genes (21): CCL2, CCL3, CCL4, CCL5, CSF2, CSF3, CXCL8, FGF2, IFNG, IL10, IL13, IL15, IL17A, IL1B, IL2, IL4, IL5, IL6, IL7, IL9, VEGFA
